Paper: PMC9072779
Source: Rummagene, which extracts columns of genes from supplementary tables. Genes are given as human symbols even where the study used another organism, and not in the table's order.

Column: Table_1.docx-3-SASP_genes
Caption: SMARTpool were purchased from Dharmacon (Horizon Discovery Group, Cambridge, UK). Sequences are listed in **Supplementary Table 1**  Click here for additional data file
Genes (49): AREG, CCL26, CXCL1, CXCL13, CXCL2, CXCL3, CXCL5, CXCL6, CXCL8, CXCR2, CXCR4, CXCR5, EGF, EGFR, EREG, FAS, FGF2, FN1, ICAM1, ICAM3, IGFBP2, IGFBP3, IGFBP4, IGFBP5, IGFBP6, IGFBP7, IL15, IL1A, IL1B, IL6, IL6R, IL7, KITLG, MMP12, MMP13, MMP14, MMP3, NRG1, PIGF, PLAT, PLAUR, RNASE4, TIMP2, TNFRSF1A, TNFRSF1B, VEGFA, VEGFB, VEGFC, VEGFD

Column: Table_1.docx-4-IL1_pathway_genes
Caption: SMARTpool were purchased from Dharmacon (Horizon Discovery Group, Cambridge, UK). Sequences are listed in **Supplementary Table 1**  Click here for additional data file
Genes (25): CASP1, CCL2, CXCL8, IL18BP, IL18R1, IL1A, IL1B, IL1R1, IL1R2, IL1RAP, IL1RAPL1, IL1RAPL2, IL1RN, IL33, IL36B, IL36G, IL36R, IL36RN, IL37, IL38, IL6, IRAK4, MYD88, NFKBIA, PTGS2
